Paper: PMC7679262
Gene lists read by software from the paper's tables and supplementary files (Rummagene). Names were converted to human gene symbols, whatever the organism studied; row order is not kept.

Column: main.nxml--Atom
Caption: to TMS of 2C5FP in gas phase and acetone, chloroform solvents are shown in **Table 6**  Experimental and Theoretical 13C and 1H isotropic chemical shifts (with respect to TMS) for 2- Chloro- 5-fluoro phenol at B3LYP/6–31++G (d,p) methodValues in ppmC1C2C3C4C5C6H7H8H9H13
Genes (6): C2, C3, C4A, C5, C6, HM13
